Source: Rummagene, which extracts columns of genes from supplementary tables. Genes are given as human symbols even where the study used another organism, and not in the table's order.

Genes (7): ATP2A2, BGN, C1QTNF3, MYH7, PLN, PLOD3, TPM3
Column: 1471-2164-8-63.nxml--Gene
Caption: that the expression of 93% of these genes was statistically significant (F>11, p < 0.00**5**)  Validation of differential expression by real time PCRTPM3ATP2A2MYH7C1QTNF3PLNCOL1ABGNPLOD3

Paper: PMC1831773
